Gene lists read by software from the paper's tables and supplementary files (Rummagene). Names were converted to human gene symbols, whatever the organism studied; row order is not kept.

Genes (6): HLA-G, HP, HPR, IL1A, IL1RN, IL6
Column: pntd.0007283.s005.docx-0-Gene; pntd.0007283.s002.docx-0-Gene; pntd.0007283.s004.docx-0-Gene
Caption: to small population sample size (i.e less than 10 individuals), small HWE P values (**S5 Table**)  Fisher analysis results within three major ethnic groups and 10 ethno-linguistic subgroups.(DOCX)  Click here for additional data file

Paper: PMC6448947
